Source: Rummagene, which extracts columns of genes from supplementary tables. Genes are given as human symbols even where the study used another organism, and not in the table's order.

Genes (16): RSAD2, IFIT1, IFIT3, IFI6, OAS1, CXCL11, ISG20, RTP4, CXCL10, IFI35, MX1, IFI30, IFIT2, IFIH1, IRF9, CCL5
Column: Table1.docx-0-Gene_name

Genes (26): IFI6, IFIT1, IL1A, OAS2, OAS3, PSMB8, IRF7, ISG20, CCL5, CASP1, OAS1, ISG15, EIF2AK2, TAP1, RSAD2, TLR3, RIGI, CXCL10, IFITM1, IFIT3, MX1, IFI35, IFITM3, IFIT2, STAT2, STAT1
Column: Table2.docx-0-Symbol; Table2.docx-0-Gene_in_dataset

Paper: PMC10803426
